Paper: PMC11779867
Gene lists read by software from the paper's tables and supplementary files (Rummagene). Names were converted to human gene symbols, whatever the organism studied; row order is not kept.

Column: 41467_2025_56239_MOESM8_ESM.xlsx-Figure_4d-Unnamed_4
Genes (2126): ARPC1A WASHC2C NFE2 CHP1 SFPQ PGD DAZAP2 ATP6V1B2 YOD1 MACROH2A1 HSPA6 S100A10 UBE2T ASNS SQLE NME2 PRAF2 ARFGAP2 TRIM28 EIF2S2 PPDPF NUDT4B FNBP1L WASF2 KPNA2 EPB42 HLA-A PCNP ISG20 AKT1S1 TLN1 SURF1 MCM2 HAX1 TXN CGGBP1 INPP5D KANK2 CS TMEM63B CAPZB JAZF1 EIF4G1 SRSF11 RPL36AL CCDC9 DDOST LENG8 MID1IP1 CTDNEP1 AURKA MLF2 MINPP1 KDELR2 TRAPPC4 JUNB UFD1 SSBP3 LDB1 HMGCS1 FDPS B2M PSMA1 SMARCD2 RGS10 TP53INP1 GYPC H3-3A SLC18B1 RBM8A TSPO RPLP0 SHMT2 CCNK TADA3 TPGS1 CNBP FIS1 BAG1 ABCB6 KCTD20 PITHD1 S100A6 CYB5R1 CDKN3 RPL38 NRAS RPL12 ARL6IP4 CYBRD1 MRPL51 SELPLG MAPRE1 PPP1R3B ARRDC3 NUMA1 DHX40 ZNHIT3 TUBB2A TMEM131L FAM50A NPLOC4 RAC2 SLC10A3 TSG101 EIF3G AARS1 MICU2 GLRX3 FKBP1A VCF1 MORF4L2 TOMM20 CDC26 SREBF2 ARAF IGF2BP2 FMC1-LUC7L2 ATP6V1G1 G6PD OSBP2 HADHB NINJ2 EIF3L KLF10 TIMM44 POLR3GL MAT2B SLC25A28 FAM32A AP5Z1 WIPI2 TRAPPC3 SBNO2 MRPS34 PCGF5 PSMA6 PNPLA2 CD164 SPG21 HBA2 TMEM9B RNF14 H2AC13 CD36 PRDX6 IFI6 HEXIM1 KLHDC8A TRAK2 RPS19 SRRM2 OSER1 NDUFAF8 ITPA ABCC4 UROD NPM1 EIF6 RAD23B MAP2K2 RPL5 HSPA1A UBE2Q1 EIF4G2 CSDE1 NT5C3A SAFB ASF1B ACAT2 AKIRIN2 UBL7 RPL36 ARL8B PTTG1IP ATP5MF ATP6V0E1 UBR2 JTB EIF3C SGMS1 GRINA TFIP11 PRDX5 DAZAP1 MAST3 CHMP4A RPL24 FBL STX5 DAD1 ELK1 PDZK1IP1 CLK3 MAPK1 ATP5PD CCT7 TMOD1 EIF3B RPS28 ARPC4 SNAP23 RPS4X YWHAB REXO1 HMGCL DEDD CAPNS1 LMNA DNAJC9 PSMB4 EIF4B CFL1 IDH2 DKC1 CIAO2B ARPC3 HSPA5 GNA13 LMAN2 CKS1B MZT2B CD55 TAGLN2 NDUFS5 TRIB3 LSM14A MCM5 NRBP1 PMPCB CUL4A RAD23A UQCC2 PPP6R1 RPL10A CCT6A TAX1BP1 BTG3 ARL6IP1 PPME1 MTCH1 MRPL20 HMGB1 PRR5 BBLN NSMCE1 C1D MAFK STMP1 NAP1L4 KIFC1 TSR3 PPP1CB RPA2 NPIPB3 SMAP2 FAU PPP1R12C RPL18A RRM1 MVD VDAC2 TSSC4 POLR2E ADIPOR2 PSMD10 CTSA JAK1 EIF5 PPP1R35 HMGN2 TDP2 ABCF1 SRSF4 TUBA1C HSD17B11 EIF5B NUP88 NENF IMPDH2 PABPC4 AURKB NFIX MYG1 KLF6 TBCA PCNA VRK3 ZNRD2 NME1 USF2 GNB1 KLF1 CLIC4 CDK11B SRXN1 TPD52L2 GOLPH3 CA2 SLC25A38 RETREG2 UBC SNU13 IGBP1 MOSPD3 VAMP5 ITLN1 MRFAP1 MTHFD2 POLR3C HDLBP SNX5 CDH1 ABCG2 AFTPH TMA7 VEGFA BRI3 RPS25 MARCHF7 PPP1R7 RNF126 TUBB4B ODC1 SHARPIN ITPRIP RPS13 IFI35 HBA1 CDC37 DDIT4 BAP1 SACK1A GNB2 CCNDBP1 FEN1 H2AC18 CTSL MT2A UIMC1 CDKN1A MED4 TMX2 SF3B4 BOLA3 MYBL2 ISCU TMEM160 H2AZ2 IRF1 EXOSC8 CDC42EP4 BAZ2A DYNC2I2 RPS10 RABAC1 SPSB3 HLA-C CDK4 PFDN5 COL18A1 TXNDC12 MARCHF2 HSP90AB1 ZSWIM8 FUS NBR1 KDM6B SIK3 SSR2 PFN1 ARHGDIA ATG9A XPOT SRRT SDHB FZR1 COX14 DNTTIP1 PSMD4 YY1 MRPS12 HLA-E SNRPG UBAP2L DCAF11 MAX GTF3C5 IRS2 SH3BGRL ZNF524 NCOA4 SLC6A9 DYRK3 HMGB2 UBALD2 TAP1 MRPL53 TSC22D4 CCND3 RPL19 TUG1 IARS1 TXNIP GET4 CIB1 RAB6A GPBP1 EIF1AY TSKU CCDC12 GLA EIF4EBP3 USP12 SF3A2 HNRNPH2 EIF3J WBP4 CEBPB CD58 POLR2I WDR6 PSMF1 S100A4 COPE CHIC2 LTAP1 MRPS30 MAGED2 HES6 LYL1 MXD4 PMPCA GLUL TIMM23 MRPS18A GIGYF1 C6orf62 RPL26L1 MRPL27 SF3B6 WASHC2A FAM193B FHDC1 H4C11 NANS RPS23 METTL9 RNF5 POLDIP2 KIAA2013 GADD45GIP1 PSMD3 HNRNPH1 LAPTM5 MBNL1 AP2A1 TPP1 TRAPPC1 THOC7 RENBP RPL29 UBL5 NACA EXOSC1 BCL7B NUP50 NME4 COX5B SH3GL1 GSPT1 THEMIS2 DYNC1LI2 YJU2 GTF2A2 NDUFS4 COX7C GPS2 TSPAN13 ASAH1 CTDSP1 RUVBL2 POLR1H HEBP1 EEF1B2 ADRM1 PSMD13 GNA12 MSMO1 LYPLA2 PHF23 IFI27L2 REEP4 TBCEL ZC3HAV1 BEX1 RILP NDUFS2 DYNLRB1 NGRN SGTA NPIPA1 SLC4A1 RPL30 COX7B SNCA PLEKHM2 RPS12 GCLM HSP90AA1 NAA38 MRPS16 MYL12A HSPA8 TRIR DDT CITED2 MED16 FOS POMP UBAC1 H2AZ1 EEF2 CNPPD1 TAL1 SRGN SLBP GRHPR A4GALT SCAF1 ILF3 CHPF2 LARP1 IP6K1 PHB2 PMM1 CMTM7 EEF1D MRPL36 LGALS3 SCAND1 RIPOR3 TPX2 TMEM258 RHD AMMECR1 DDX17 GUCD1 TIMM17A AUP1 C1QBP ELL2 MAPK14 SMOX PTGES3 LRRC8A TAF9 IER2 MED8 HINT2 CHMP2A PPP6C EMC6 TFRC RPS5 FKBP4 CHST2 YBX1 DCTN4 MRFAP1L1 UBE2F HMGN1 DAPK1 DRAP1 RELB PEDS1-UBE2V1 GPATCH3 FAM174C SERP1 MFSD2B ARF6 RELA RNF11 MRPS10 PCM1 PIP4P1 MORC3 YWHAE TPRG1L ATG4A MRPL4 ISG15 RER1 ADPRS SPOP PSME1 SLC20A1 CCNA2 YPEL3 TRA2A YWHAH DPCD PTP4A2 HSPBP1 PI4KB HNRNPD BCAP29 STAT5B CKS2 RPLP1 BAG3 EPRS1 SUMO2 RFESD RAB10 GDI2 LAMTOR5 HNRNPUL1 PIAS4 ZFTRAF1 POLR2J CDC25B PRPF19 ATF5 CDKN2C GHITM ZFAND6 IGFBP4 MORF4L1 RAB5IF PFDN2 HDAC5 ZCCHC8 WDR82 SSBP1 TCF3 TNIP1 SRSF9 RPS2 WDR46 CENPX SDF4 EHD1 BIRC5 C19orf53 COX7A2 TFR2 DLGAP5 ROMO1 CDK11A SRP72 AP2S1 TUT7 SMIM26 MRPL37 ATP5F1B ADIPOR1 UBL4A COX5A ARHGEF2 RPL8 GTF2F1 SNX3 TNS1 DHX15 SVIP TUSC2 BCAS2 H4C14 GLRX5 MRPL21 PSMG3 VBP1 MFHAS1 OXA1L SSU72 REX1BD WDR83OS SPPL3 RAD21 RPS27A H4C12 EIF3I FN3K RPS8 YPEL4 TMSB4X FAM89B RPA1 ULK1 AHSA1 SDHAF2 AMDHD2 DCAF6 XBP1 HBP1 TBC1D20 TSPAN17 SSRP1 PLEK2 CDKN1B SLIRP MACO1 RPL10 EIF4H TSPO2 UQCRC2 PTMA SURF4 MRPL2 RNF24 MAFF TMED9 PIP4K2A CLIC1 SUCLG1 DDX3X PHOSPHO1 HLA-B WBP2 HTRA2 GADD45A CHLSN PACSIN2 PET100 EDF1 DPP7 E2F4 BCAP31 NPIPB13 NDUFB7 TIMP1 EIF3CL KHSRP TMPO SH3BP5L WDTC1 RB1CC1 SERTAD1 SRSF8 TUFM DECR1 ARRB2 TMBIM1 PPP2R5B DEDD2 LYSMD2 LXN WDR18 OAZ2 SLC29A1 UBE2V1 NET1 CCT5 ASB8 APLP2 BROX CCDC124 ECI1 NDUFA1 ACTR1A RNASEH2A COX17 SPTB YWHAQ KLHDC3 RAMAC CARS1 MTHFR GET3 CLP1 SLC43A3 PLSCR1 ZNF428 ORMDL2 PYCR2 PSMD14 UQCRQ HBD WSB2 RIT1 SF3B1 MTA2 TOP2A HNRNPC BTF3L4 SF3B2 DAXX RPL26 LSM1 YBX3 TSC22D1 SEC13 ZNF394 HMBS CDC37L1 ILRUN TOPORS CCDC47 RNF187 TENT5C PAICS UBE2V2 HBM UBE2D3 BST2 GNG5 NDUFA13 COA3 CHMP5 BLVRB ESD C9orf40 MYLIP HNRNPA1 TXN2 ILF2 CALB2 MTMR3 BTF3 ATXN2L CDYL QRICH1 GARS1 PSMB9 RPL28 RSL24D1 ATG101 ATP6V1C1 OR2W3 MCM7 UBA1 AURKAIP1 GABARAPL1 RANGAP1 KLHL21 PDCL SFT2D1 OAZ1 TMEM126A UBTF RAB6B IMMT EMC3 NUB1 RTF2 RSAD2 UBE2L6 TOX4 SLU7 ATP6V1E1 MEPCE DHRS13 GTF2B UQCR10 KIF26A NBAS ITM2B ZNF777 NFE2L1 SENP6 SFSWAP RPS4Y1 CLPTM1L CDR2 SESN3 HDAC1 ZFAND5 NAPA RPL11 VAMP2 STAT6 CANX GYPA EIF3D KCMF1 PDCD5 EIF2A CDK1 DDX56 HAT1 CDC34 BLOC1S1 S100P RRP12 OGT TMEM250 XPC NPIPB4 ACHE TTC1 SAFB2 AP2M1 SH3GLB2 TESC UBA52 APOBEC3C SBDS GPX1 PPP1CC LAMTOR2 HJURP SUPT4H1 SDHD PPP1R9B BABAM1 OTUD5 COX8A MRPL9 SMIM1 TUBB6 ALDH3B1 EIF2S3 UBE2M EIF5A STK17A NR3C1 ISCA1 AIDA SDCBP DUSP5 PTPA RPLP2 SARNP FBH1 ZNF787 B4GALT5 RPIA CTSB LAMP1 CCDC59 TOMM6 AIRIM RALBP1 H2BC12 CEP20 SLC25A37 CLEC2B MED21 CDC42 OGDH SUMO1 MFN2 NDUFB3 CTR9 AQP1 ASF1A POP7 HUWE1 IP6K2 RPL18 SEC22B PDIA3 SNRPD2 PPM1A ST3GAL4 DEK RAB11B MAP2K7 TARS1 VPS26A TAPBP XPO6 SLC71A1 UBAP1 KBTBD2 PSMD7 FAM20B SEC31A COMMD3 CRKL CCDC167 NFKBIA UBE2H TMEM140 CCNB2 ISOC2 PRKAB1 TCEA1 RPL35A SNW1 CLDN15 PPP2CA RAB9A SPTA1 ZRANB1 SLC2A1 PLIN2 LONP1 DDIT3 CREBBP ABHD17A CLCN7 HP1BP3 GUK1 CA1 LSM7 DMTN TAB3 KLHL24 RRAD RPL7 PUM2 RPL23A FBXO30 MSRB1 DLD IFI27 CYC1 CEP57 CHCHD2 KLHDC8B ANKLE1 RPS7 RNF167 PRRC2A ANKRD9 TNFRSF10B H3C10 ST6GALNAC4 H1-0 SYF2 MEA1 PEF1 MPP1 ASNSD1 SLC30A1 ACIN1 H2AX CENPW UCP2 EIF1B MMD RPS21 MRPL47 HCFC1 STRADB MARK3 MOB3C AP3S1 LGALS8 DDX39A COXFA4 STX18 RPL6 EIF4EBP1 ATF4 GPKOW MCOLN1 H2AC20 HSPD1 CTNS DNM2 TMEM259 PSMG2 PFDN6 WDR81 ATL2 FBXW5 LDHB TMEM158 MPC2 NCOA1 DPM2 SLC3A2 TLCD4 TMEM141 MAD2L1BP UPF1 GMPS ACTR2 RPL39 UBE2C LBR TM9SF3 RTN4 ADD1 TP53BP2 RMND5A YY1AP1 TSPAN5 GNG2 TANK RPL7A SARS1 RPL37 APOL1 RAPGEF2 IRF3 SEC62 HPS1 NOP53 RPS18 PEPD RRAGA BLOC1S2 MOSPD1 COX6B1 CEMP1 FBXO9 ATP5MC2 POLR2C ATP6V0C OVCA2 POLL SART1 ZER1 LMF2 NUSAP1 YIPF3 ERI1 MZT2A CIRSR MRNIP TMEM59 MXI1 PPP1R15A STRN3 EPB41 MARCHF8 TSC22D3 TBC1D22B PHF5A RAB8B CBX3 RGCC FOXO4 SAP30 BUD31 RPS6 METAP2 EIF2S1 GABARAP TUFT1 BAX SLC40A1 CDC27 RAB3IL1 ZNF207 ZC3H3 ATP5PO BRD8 YWHAG U2AF2 NUTF2 FDFT1 CD2AP TUBA4A TMEM86B IMPA2 ICAM2 MIMS2 SSNA1 CHCHD3 DCTN3 NOSIP NELFE DLST TAF6 TOMM5 PSME4 UFC1 BAD HECTD3 FBXO7 NDUFS6 THRAP3 DTYMK DAP KEAP1 ILKAP HSF1 PTBP1 AMFR H2AC19 PNPLA8 PLCL2 SEL1L TMED10 YWHAZ ZNF511 H2AC6 RPS26 VPS25 STAU1 CETN2 GOLGA7 CALCOCO1 PIM1 MRPL54 FCGR2A CORO1C BNIP3L CDIPT CBLL1 GADD45B MGAT3 STK40 BMP2K MAPKAPK2 PSMC4 ANAPC11 BCL2L1 PNMA1 OSTC RPS27 ARG2 VCL UBE2B ADAR APEX1 HYOU1 PRELID3B SF3B5 IFIT1 COPA PCCB CDV3 TOR1A RNF26 SHC1 ATG14 SRI EIF3H BRD4 CWC15 GMPR ISCA2 MGST3 FKBP8 DCUN1D1 PPIA MRPS24 MARCHF3 HBG2 HIGD2A AKAP8L PRC1 STUB1 FCHO2 HIPK1 YIPF6 COQ10B ATP5MG RAB18 DDX5 PSMB1 RAP1A RBM42 EXOSC4 PER1 RHAG RPL22 VDAC1 SCPEP1 GRAP2 ELOB TMEM179B CISH PLOD3 CSNK1D AGPAT1 TMED1 P4HB SERTAD2 GTF3A ALAD RNPS1 EMC4 CCT2 ATP5MC1 NDEL1 HSPB1 KXD1 EIF4A3 MLXIP RPS17 PSMC5 FNBP4 NONO NDUFB8 FURIN DEPP1 GID8 HBQ1 GYPB ICAM4 CHAC1 FDXR SESN1 RPL37A DOHH KCNH2 INPP5K WDR26 HECTD4 TMEM14B TBC1D3L AKT2 INAFM1 SERF2 RHBDD2 MAEA LRIF1 KDELR1 MRPL18 ATP5IF1 UBE2O SVBP PDIA6 TRMT112 ATP5MK ZFP36 PRDX1 PCMT1 LPIN2 ZMAT2 USP9X RCL1 RETREG3 PPP1R14B SNX15 SARAF PSAT1 RNF19A EID1 RNF181 APOL2 TRIM10 AP1B1 RPL15 PIN1 CPOX GALNT2 IRF7 CLCN3 TECR C14orf119 TMSB10 CCT3 RPL13A C6orf89 CEBPG PCBP1 UXT MICU1 DCAF12 RCC2 SEC61B TCP1 DPY30 RSRP1 TMEM203 XK ZFAND2A VAMP3 CD46 DERL1 ABTB1 PYURF CPSF1 MRPL38 FBRS BBC3 TYMS TRIM58 ZNF746 SF1 SRSF2 KAT5 PIM2 PTK2B CMAS HNRNPM UBALD1 TMEM126B APEH RAB7A CYP1B1 HNRNPH3 ELF1 BRK1 GMNN ANK1 CDC20 TMEM183A FARSA MRPS21 ARHGEF12 CYSTM1 TBC1D15 ROGDI NFKBIB PSMB7 MAP4K5 NEDD8 AMBRA1 PSMD8 SECISBP2 CTBP1 HMGB3 SELENOF EPOR CCNB1 PIM3 PSMA2 H4C3 MGAT4B GAR1 HNRNPU PLEKHH3 SDHA PLD6 ELOVL1 SESN2 MAF1 MYL6 SEPTIN2 EIF4E RHOB ID2 IL10RA AEN MAZ PI4K2A ARRDC2 UBR4 MTPN TMEM233 HBE1 MYL12B WDR48 SERINC1 RPS9 GLO1 ZNF217 AFF1 JOSD1 TMEM115 EZR NELFB STXBP3 GTPBP2 PPP4C SRRD CALM3 SLC7A5 PDCD10 SLC25A6 COPS3 TAF7 NATD1 PNPLA6 KLF13 XPO7 ST13 MARS1 VAMP8 C11orf98 STRAP SLC39A8 FLOT1 EIF1AX MBD6 IFT20 SLC1A5 BTG2 USP20 NMI SF3A3 PAN3 RBM38 PBX2 H3-3B STIP1 SIAH2 IER3 DYRK1B ABHD4 H1-2 MBNL2 CASC3 MRPS15 CHMP1B CCNI ZNHIT1 PPM1G TMUB2 IDH3B NHP2 HNRNPF GDE1 CPNE1 CAT NOP58 CCDC117 AP3D1 NUDT2 BSDC1 RHOA TIMM17B DNAJB9 HMG20B PNRC2 TOMM7 MRPL55 SLC39A3 SOCS2 RPL41 TPM1 ANKH ATP5ME RANBP10 SAMD1 ARL4A PRR13 ESPN DNAJA1 IFIT1B EMC7 SRP54 LEPROT C9orf78 GCHFR AFG3L2 TOP1 HNRNPK IFIT2 RPS11 NDUFB6 BCCIP PNRC1 OGA GSKIP RAB1B ANP32A SQSTM1 KEL SCYL1 TMEM167B KPNA6 USP19 CCDC28A SND1 SNRPB SYNGR2 TUBG2 TGIF1 ORMDL3 GSTO1 ZNF653 RPL34 HPRT1 HECTD1 PRPF6 VPS11 PNP C11orf68 GABARAPL2 MATR3 TNK2 CREB3L1 SRP14 ATP6V0D1 JOSD2 LRP10 RPL21 STOM ZFPL1 CPEB4 RBM22 RNF139 H2AJ RPL4 PDAP1 RAB5A LBH PRDX2 TANGO2 PIP5K1B NDUFB10 SSR4 TRIAP1 NDUFA7 ATP6V1A GPR146 DCP1B RAP1GAP PPP1R15B MAN1A1 SCD ATP5PB PPIP5K2 BECN1 ZFYVE1 PRELID1 RPS14 YARS1 RHOG MBD4 PUF60 APOC1 DUSP1 SELENOK OST4 RBX1 NDUFA8 RXRA SAP18 UBE2J2 RIC8A CTSD RBM14-RBM4 MBD1 ERH RFFL IRF9 DIPK2A NPC2 ENY2 NDUFB5 FECH SLC6A8 ST3GAL2 FEM1B H1-10 CALCOCO2 POLD2 GFI1B TFE3 CTDSP2 RAB1A NUDT4 MRPL12 YME1L1 LAPTM4A SMIM5 CLPTM1 WDR1 NT5C PTTG1 BACH1 WIPI1 HSPE1 CFDP1 SLC25A5 NT5C2 TRAM1 XRCC6 FAXDC2 UBE2S SEMA7A PSMC3 HDGF ARF1 ATXN7L3 SLX1A MKRN1 DDI2 EZH1 NAA50 ZWINT STK17B NARS1 SEC24C ATF1 TMEM50A WARS1 AP2B1 ABCC5 OPTN RPL17 LAMTOR4 HAGH SPCS1 NPRL3 IDH1 RPS19BP1 SNRPC SYVN1 WWC3 ABCB10 ATG2A DDX6 EIF2AK1 RAN SH2B3 PA2G4 TNFSF9 FAHD1 ASCC2 CREG1 CLTA MICALL2 WNK1 ZFYVE21 NDUFA2 STX2 STMN1 TRPC4AP SNRPA ZC3H11A SELENBP1 E2F2 AQP3 ATG4D NOL7 UBQLN1 ANP32E SIRT7 GSR PPP1R11 SDE2 IFRD2 ZNF672 GPX3 SOD1 SEPHS2 MRPL3 SLC25A39 ESRRA FAM117A PRKCSH SLC14A1 TAX1BP3 LMO2 ACTB PLK1 ACP1 CAPZA1 RIOK3 RRP36 TOLLIP RSU1 PSAP UBB FLCN PPA1 MTMR14 PIK3IP1 MOB2 ZFP36L2 H2BC21 ARF5 MED25 RAP1B KAT2B BCL6 VPS28 TIMM10 COMT PAPOLA SERTAD3 ERFE PRR14 UBE2A HMOX1 CHMP4B AKIRIN1 CELF1 MPC1 GLYR1 RAB5B ACTG1 SAT1 PCNT HNRNPA3 MIEN1 SLC66A2 SON SPTLC1 ATP5PF POLR2L SERINC3 MRPL34 TKT RPL13 RPS20 BOLA2B POLDIP3 TBPL1 DNASE2 GPX4 VTI1B FOXO3 SOCS1 CDCA8 ARL2BP HSPA13 EHBP1L1 TRIP12 BANF1 RPS24 EIF3A CMPK1 UBXN1 GNAS SPART TMUB1 MRPL28 TMEM222 MICOS10 RACK1 PABPN1 RHNO1 RPL9 RPS15 DHFR IER5 MAFG RBM3 PCMTD2 PCTP MPST SUPT6H SUB1 MDH1 FAM53C COPG1 TPT1 HNRNPL COPS6 TERF2IP RTN3 BZW1 ANP32B KCTD5 IRF2 EMID1 SRPRA TIMM8B CHID1 SERBP1 RPS3A BTG1 KHNYN ERGIC3 SZRD1 SNX1 HADHA ALAS2 UBE4B PGF CHTOP CTDP1 ARL6IP5 ERP29 DAP3 PSMB6 DCAF8 NDUFA6 PCBP2 RNF114 RPS27L DDX1 LSM10 ARF4 UQCR11 ANXA5 OS9 ATP6V1F MRPL41 DNAJB1 JUND ATP5F1C RDH11 RNASEK RAB5C RRAGC HINT1 IBA57 CCRL2 RPL14 CBX7 ZBTB7A GPBP1L1 MIIP PSMA4 RUNDC3A STAM PCK2 ANKRD27 PPP1CA USP15 CCDC69 SLC22A23 CD99 DUS1L HSPA1B ANXA7 RPL27 ATP5MJ TIMM13 ACO2 GYPE ALYREF IFITM3 SRSF6 DDB1 CUTA TALDO1 PIH1D1 EP300 TMEM11 CENPM CREBRF NUP153 GTPBP6 ADISSP SH3BGRL3 HBB MRPL14 ZFAND3 NPIPB12 COPZ1 FLII SLC38A2 B4GALT3 CLK1 NUDT1 GOT1 PTMS CCDC85B H2BC5 CSNK1G2 CLIC2 RAF1 IRF2BP2 PCMTD1 ECH1 BPGM KPNB1 SCNM1 NOP10 MAGOH FGFR1OP2 DYNLL1 LAGE3 MED10 PSMC6 EIF1 CTNNAL1 PRCC GNPTG CSNK1A1 RANBP9 TPRKB PPOX ALKBH7 OGFR UBE2I KRTCAP2 KLF3 EIF3K MMADHC ARL2 SF3A1 TFDP1 FKBP2 YPEL5 MTLN H2AC25 PSMA7 ATP5F1D TMEM147 YIPF2 SNRPB2 BRD2 UQCRH ACADVL M6PR SLC7A1 HECA PCSK1N TRIM21 DPM3 CDKN2D KIAA0232 CLASRP PSMD6 SLC43A1 FBXO34 MAT2A CIRBP DDX21 NDUFB1 CISD2 RHEB DCTN2 AGFG1 IDI1 MCL1 UBE2R2 PAF1 UQCRC1 MDM2 KHDRBS1 KIF22 CARM1 CACYBP R3HDM4 KDM5D STOML2 OSM CCT4 COX6A1 FBXL3 NAPRT NUCB1 BSG PSMB3 POLE3 LYZ BLVRA PCIF1 MTURN CLTB GCLC SRSF3 OAT NUDC PPP4R2 COPS5 PFDN1 ACP5 YRDC GATA1 HK1 PSME2 IFIT3 XRCC5 RAC1 SEC61A1 AAMP UBE2L3 ATP1B2 H2BC4 APRT ZFP91 MICOS13 ETF1 CALR RHCE TMEM256 MAP1LC3B HERPUD1 MANF NXF1 HSD17B10 ZNHIT2 CCS LASP1 PRDX3 PPP3R1 SLC16A1 LTB4R RPL31 HERC1 TUBG1 NDUFAF3 RPS16 CIAO2A RPN1 MARF1 PARK7 ZNF593 TBC1D23 CLTC GRB10 ACTN4 USP7 DNAJA4 CHCHD5 UBXN6 XAB2 FERMT3 PSENEN RNF103 GSTP1 ATF6B RPL27A PPP1R10 FTL RPL32 VAMP7 CD59 CHPT1 PICALM USP32 COPB1 DHX9 EIF4A1 SAP30BP EAPP NCEH1 CYB5R3 ATP5F1E INSIG1 FUCA1 PSMA3 HEMGN KARS1 SEC61G CCDC71L NDUFB11 NDFIP1 MRPL23 ZC3H15 GTF3C6 JMJD8 ACAT1 MKNK2 GFUS TMEM14C STRN4 PES1 CDK2AP2 PINK1 RPL23 USP22 EIF4EBP2 TLE5 AHSP ATOSB ASDURF BUB3

Column: 41467_2025_56239_MOESM8_ESM.xlsx-Supplemental_Figs-Figure_S12A
Genes (50): DNAJA4 HBG1 ACHE PRP4K GYPE TBC1D3G GPC3 RAP1GAP RHCE SMARCA1 HBG2 BLVRB RUNDC3A RSAD2 TMEM47 ADAMTSL1 ALAS2 EPB42 CA1 INPP4B PTPRCAP HBA1 TSPO2 HBM HBA2 VGLL3 TMC5 GTPBP2 ARMCX2 GALNT14 SLC4A3 SLC2A4 NPDC1 HAS2 FGF14 ANGPTL2 LIFR NTM KLF12 SERTAD4 YPEL4 GREM1 NCALD SELENBP1 DLX6 TEAD3 GYPA EFEMP1 CLIC2 SEMA3A

Column: 41467_2025_56239_MOESM8_ESM.xlsx-Supplemental_Figs-Figure_S12B
Genes (74): CRKL JAK1 VAV1 HBG1 GYPA IRS2 EPB42 TFR2 KIT HBB SELENBP1 DNAJA4 THPO CSF2RB TFRC PIK3R1 INPP5D OSM TMC5 ALAS2 LEP CLIC2 CNTF IFNA1 SHC1 EGLN1 CISH JAK2 IL6 GATA1 CA1 SOCS3 HBM HBA2 GTPBP2 IL5 ACE2 TSLP JAK3 YPEL4 PRP4K PTPN11 SLC2A4 CSF3R TYK2 KLF1 RAP1GAP2 GATA2 IL4 EPO PTPN6 STAT5B HBZ EGF BLVRB HBG2 IL11 NPTN RHCE RSAD2 GRB2 PRL CRLF2 ACHE TSPO2 IL7 GYPE STAT3 RAP1GAP SOCS2 HBD LYN RUNDC3A STAT5A
